Source: Rummagene, which extracts columns of genes from supplementary tables. Genes are given as human symbols even where the study used another organism, and not in the table's order.

Genes (8): CDK12, SLC7A8, FANCA, EPCAM, PMS2, ARID1A, CBL, EP300
Column: oncotarget-09-10042.nxml--Gene_Symbol
Caption: only 8 variants present in more than half of the radiation-associated angiosarcomas remained (Table **4**)  Variants found in more than half of the radiation-induced angiosarcoma cases and 0 of 3 sporadic angiosarcomasARID1AEPCAMPMS2CBLSLC7A8FANCACDK12EP300

Genes (17): SMARCA4, MSH6, FANCA, ARID1A, SMARCB1, ATM, FANCD2, RB1, BRIP1, TP53, BRCA1, MSH2, BRCA2, FANCE, ARID2, CHEK2, PBRM1
Column: oncotarget-09-10042-s002.docx-0-Gene_Symbol
Caption: damage response system contained a variant in one of the cases of radiation-associated angiosarcoma (**Supplementary Table 3**)

Paper: PMC5839370
